Gene lists read by software from the paper's tables and supplementary files (Rummagene). Names were converted to human gene symbols, whatever the organism studied; row order is not kept.

Genes (13): TP53, EGFR, HSP90AA1, HRH2, VDR, MDM2, ACHE, KIT, MC1R, CXCR3, PNMT, NOS2, APP
Column: dddt-16-1011.nxml--Symbol
Caption: cells were selected according to the value of | log2(FC) | and displayed in **Table 4**  Differential Gene Expression of PIG3V After HCQ TreatmentBLOC1S5-TXNDC5ORM1AC245060SAA2HPFGBCRPFGAAMBPPTPRCFGGSERPINA3AL671277SAA1AC243964AC125257LINC00205TIMM23B-AGAP6SERPINA1EMP1MSRB3UVSSAGOSR2COL1A1ZNF778RPS26P19RAB4B-EGLN2DCNELNAC126755

Genes (12): FYN, PRKDC, NTRK1, GRB2, PRKCD, MMP2, BAD, MC4R, SRC, F2, IGF1R, PDE10A
Column: dddt-16-1011.nxml--Symbol_1

Genes (20): AMBP, ZNF778, MSRB3, GOSR2, FGA, UVSSA, ELN, COL1A1, ORM1, PTPRC, DCN, HP, SAA1, SAA2, CRP, EMP1, FGB, SERPINA3, SERPINA1, FGG
Column: dddt-16-1011.nxml--Gene_Name

Paper: PMC8994563
